Paper: PMC5752095
Gene lists read by software from the paper's tables and supplementary files (Rummagene). Names were converted to human gene symbols, whatever the organism studied; row order is not kept.

Column: main.nxml--Primers
Caption: extract was used as a template for subsequent cDNA synthesis with oligo dT primers (**Table 1**)  Nucleotide sequences of primers used in this studyQuantitative real time-PCRHAS1HAS2HYAL1HYAL2versicanaggrecanCD44COL1A1COL3A1COL7A1MMP1acid ceramidasebFGFFGF7VEGFIL-1αcox2TGF-βAQP3Laminin5COL17A1ITGA6CERS3ELOVL1ELOVL4FLGTGM1KRT1GAPDH
Genes (21): AQP3, CD44, CERS3, COL17A1, COL1A1, COL3A1, COL7A1, ELOVL1, ELOVL4, FGF7, FLG, GAPDH, HAS1, HAS2, HYAL1, HYAL2, ITGA6, KRT1, MMP1, TGM1, VEGFA

Column: mmc2.docx-0-Unnamed_0
Caption: Supplementary material
Genes (11): AQP3, CD44, COL1A1, COL3A1, COL7A1, FGF7, GAPDH, HAS1, HAS2, MMP1, VEGFA

Column: mmc2.docx-1-Unnamed_0
Caption: Supplementary material
Genes (12): AQP3, CD44, COL17A1, ELOVL1, ELOVL4, FLG, GAPDH, HAS1, HAS2, ITGA6, KRT1, TGM1
